Paper: PMC7241372
Source: Rummagene, which extracts columns of genes from supplementary tables. Genes are given as human symbols even where the study used another organism, and not in the table's order.

Column: main.nxml--Name
Caption: interacting host cell proteins, of which 62 shared a high confidence level (Unique Peptide≥2) (**Table 2**)  Putative M protein-interacting host cell proteins identified from PEDV-infected cellsCSRP1IGF2BP2RAB2APSMC6RTRAFPSMA2BLVRAPSMA6ERLIN2IPO4RAB5CRUVBL2HYOU1TAGLN2RPLP0PXNNPLOC4SEC22BTRIM28HMGCLUBR4CDC42Trx-1RPL27Rli1
Genes (29): ECPAS, KARS1, SAR1A, ATP5F1C, PSMB1, CYB5R3, ACO2, RPL26, MPDU1, AIFM1, PRDX3, EIF3L, RAC1, NCAPD2, SLC3A2, DNM2, KIF5B, PCNA, TNPO3, LARS1, PPA1, RPS14, HSD17B12, RPS24, MIF, ABCB1, RAB7A, DECR1, ARPC4

Column: main.nxml--Name_1
Genes (23): PSMC6, SEC22B, NPLOC4, HMGCL, PSMA6, CDC42, TAGLN2, PSMA2, ERLIN2, HYOU1, TRIM28, RPLP0, BLVRA, RAB2A, RTRAF, RAB5C, UBR4, CSRP1, IPO4, PXN, RUVBL2, RPL27, IGF2BP2
